Source: Rummagene, which extracts columns of genes from supplementary tables. Genes are given as human symbols even where the study used another organism, and not in the table's order.

Genes (8): SMAD2, TFAP2B, FOXF2, WNT10B, G3BP1, NOG, GAPDH, CREB5
Column: ott-9-4605.nxml--Gene
Caption: Primer sequences of genesFOXF2CREB5NOGWNT10BSMAD2G3BP1TFAP2BGAPDHβ-actin18S rRNA

Paper: PMC4966693
